Paper: PMC10362418
Source: Rummagene, which extracts columns of genes from supplementary tables. Genes are given as human symbols even where the study used another organism, and not in the table's order.

Column: mmc2.xlsx-DGE-Differential_gene_expresstion
Genes (1081): ISM1 MYH7 PCSK6 NOP16 INHBA RGS16 NEURL1 MAK OXTR AP3B2 FAM89A REEP1 GFRA3 PLPP1 ZFHX2 NEFH PRR18 ZBTB7C MYCL VWA1 PRSS2 CDC42EP1 GAL ZNF860 CNIH2 CAMK2N2 KCNG1 ADGRV1 DBN1 POLR3G AK4 G0S2 SLC41A2 RELB DHRS3 FZD3 PDSS1 TRAF1 HOMER2 SLC27A2 HBEGF NALF1 KCNJ14 PTPRD SUOX MFSD2A ADGB METTL1 ABCG8 EDARADD SLC22A4 AIFM3 LHX1 MMP12 SERPINA1 CHAC1 RRP12 PROS1 PLXNB1 CENPV IL5RA FOSL1 CCL20 ALKAL2 MAGI1 SCARF1 CDKN1A ZNF662 MYO7A CSRP2 PTPRK SPRY1 GEM DYNC2LI1 NFE2L3 DACT2 NEURL3 TMEM92 MOCS1 NTRK2 MISP3 CAPSL GAD1 PPFIBP1 BDKRB2 TNIP3 ODAPH LRP8 CACNA2D1 NR4A3 DUSP4 EPAS1 IL4I1 COL6A3 SYNGR3 ANKRD34B PKD1L1 S100A9 GJA1 NME1 FKBP4 RGS6 C1GALT1C1L TM6SF1 TXNRD3 FZD8 ZNF282 ITPRIPL2 KCNK5 HSPA6 AP1S3 DLC1 TMEM200B BCL3 SPIRE1 HRH2 RAI14 CLDN11 APOL4 SLC39A14 RAB3A DZIP1 ZC3H12C XYLT2 RNF217 UTP20 COL6A5 GJC1 IL4 EPHB1 SCARA5 BARX2 ACSM2B ALOX12B ALDH1A2 IL6 CHCHD10 JAM2 IGLON5 ZNF280B PLEKHA7 TENM2 EPHB2 CACNA1D CCDC149 TNFSF4 NDST1 P4HA2 CRACD ATRNL1 CLEC4F FAH TLCD5 PLEKHH2 BOC SORBS1 EGFL6 NFAM1 MAFA IL17A HSD11B2 P2RY1 KLC2 RBM47 FURIN ZDHHC15 PDCD1 FASLG INHBE GPC5 MAP3K6 IL1R1 NACAD SIM1 LPAR4 VEGFA CTDSPL TIPIN NAPSA LMCD1 IL13RA1 BCAS1 GJB2 TMIGD3 PHLDA2 EPB41L4B ARHGAP31 HMSD GASK1A IL1R2 CACHD1 NHS F3 CD1A MT3 CILP2 PTGIR MS4A6A PPIF PTPN3 ZBTB8A RBM11 STEAP3 DACT3 MILR1 DUSP5 BATF3 CTPS1 DENND5A FNDC4 TMEM88 GPR176 TLCD3A TNS3 CPM PIWIL2 AGRN DOK5 IL31 NECTIN1 MYO1B SLC5A6 DNA2 NUP35 ASGR1 CCDC3 PYCR1 SERPINB6 MOB3B TNFRSF9 MEX3A BICC1 TVP23A DYRK3 ATP12A HEYL STARD8 TNFAIP2 COL2A1 PROM1 CXCL10 ACTRT3 IVL TMEM98 GJA5 LRRC43 CTNNA1 IKZF4 CCL22 DUSP6 ATP1B4 FOXO6 SPHK1 RGS4 HMHB1 KIF26B BRIX1 TNS4 RHEBL1 IFNG KIAA1217 GZMB DCTPP1 CD83 MYG1 CAVIN3 NTRK1 CD200 TSPAN13 CRIM1 FOXL1 MPL HDC SPRYD7 MAST1 PLA2G4A PRRX2 SLC16A14 HNF1B ZNF695 XCL2 GNL3 BATF2 NLN RYBP SSTR2 CCL3 TMEM45A HILPDA ASTL JDP2 JPH4 LIN7A AGAP9 AMOTL1 HSP90AB1 MTCL3 DCLK2 SLC16A2 MOCOS LIF KIR2DL4 WNT5B SLC8A1 PLXNA1 PMCH ARMC9 REEP2 CIART SAMD14 PIP5K1B TEX13D FAM241B SOWAHC ENPP3 NRP2 FAM216A ADAM19 TMEM179 RHPN2 SGPP2 GUCY1B1 EML1 ADCY1 GPR157 IL2 DUSP8 GPR135 KNOP1 CRTAM SIX3 CDR2L GAB2 KLHL13 CASKIN1 TMEM145 ATAD3B DHRS2 IL10 ADGRD1 PTGER1 SLC22A17 TRIM6 CSF1 ANXA3 GOLGA8N ABCG5 PACSIN3 VCAM1 ARID5A GOLIM4 GCK IER3 ANKRD18B ACSBG1 SLC16A9 GSDME ITGAD BMP2 PAQR7 C1QTNF1 KRT3 PHKA1 PARD3 BCL2L1 BTNL8 SLC7A5 NT5DC3 MYOF IL5 CALD1 KRT7 FOXA3 COL27A1 PNMA2 HSD3B7 HS6ST2 TEX30 NFIL3 DUSP3 STC2 LRP3 FILIP1L TUBB6 RHOV FBXO27 CFI LRP4 SDK1 TRAP1 EDAR KRT86 MMP15 TRIL CFAP57 CHST13 EPN2 HPSE RAI2 TEX48 HCAR1 MMP9 ARHGEF26 GNAL DOCK1 ATAT1 CA10 SAMD4A CD1C IRF4 SETBP1 ENTPD1 ADAMTSL1 MT1A DIRAS3 CATSPER1 IL17F TMPRSS3 FREM2 TLE6 PALM3 ULBP2 ADTRP DDC RILPL1 PGLYRP4 DLL3 TTBK1 GPR153 NRG2 NPM3 CD276 NRTN GGT1 GLP1R ERC2 ZBTB32 NPW ULBP1 AIFM2 YRDC BTBD3 C17orf58 FAIM2 SEMA7A TNFSF15 GPR3 BCL2L10 PSD SLIT3 MYO3B SLC35G2 C1orf198 IL2RA MAOA SH2D4A IL17D RAB44 HLX TIE1 TIMD4 HYAL2 SOX2 ABCB6 MB NTRK3 OGDHL TTC39A GALE TRO BEND3 NT5DC2 JUN ANO7 PITX3 MYO18B DEPP1 NSUN7 FOLR2 PHF21B TMOD1 PMP22 CFAP263 TUB GNAI1 TOMM40 ADAMTS14 CCL3L1 FGF2 TNFRSF8 DRC10 USP43 RNF43 CILP NRARP RYR2 CAMK1G AFAP1 SLC2A5 FFAR3 BPGM IGF2 MT1G MPV17L TMEFF1 ENPP6 TAGLN3 RIMS2 ITGB5 CNKSR3 ANKLE1 BYSL DAPK1 CCL1 GFOD1 LAG3 PER2 VSTM2L VSTM4 XIRP1 FAM131C CACNG3 EGR1 SOCS1 ATP9A MAP3K15 B3GNT4 ATF3 APBA1 CMSS1 LAYN GNG8 HACD1 HORMAD2 FJX1 PTPRF TLCD1 CAMK2B KCNK15 PDE1B CSPG5 PPFIA4 DENND3 ANKRD42 DDN BCL6B HSPE1-MOB4 GPC2 MYLK2 LRRC26 C3 SEMA3F GADD45G CLCF1 NR5A2 OXCT2 SLC8A3 PIH1D2 CAMK1 HEG1 GCSAML UCP3 BATF PDLIM4 IL22 ADGRA3 RASL11A CDON BCL2L2 IL17RB AFAP1L2 MRAS CA7 FGFRL1 OTOGL B3GNT5 IFRD2 SPINT2 DPYSL4 ADGRG2 GSTA4 NPTX2 CD207 APLP1 NDRG4 SMO PTGIS UNC5C CA9 SMIM38 WNT5A GGTA1 NT5C1A XCL1 PTGFRN TNFRSF18 PLS3 RNF207 NGEF F12 FSCN1 CXCL8 COQ2 COL1A1 NOL3 ADAMTS7 LRG1 CDK5R1 IRX3 SLC6A9 NR1I2 COPRS ARFGEF3 LRIG3 CXADR IRX5 TIPE3 ZBTB10 DSCAML1 TMEM52 B4GALNT1 EED FOS BMP7 KCNH4 RASL11B ZBED2 FLG ZSCAN9 TRIM54 ECHDC3 NCS1 LIMA1 CHAT WIF1 S1PR3 ANXA8 THY1 FZD9 TMEM266 B4GALT2 C8orf48 PON2 TSKU AOC1 TCF15 MTX3 EEF2KMT MAOB WNK2 RIMKLA LHFPL6 NR4A2 PCGF2 HSPH1 TOMM20L ARHGAP29 MYPN DNAH3 ZNF768 PHEX VDR NTN1 EMID1 PIM3 IL1A MGST1 SFRP2 NALF2 OSM ME3 C20orf204 TRAF4 FAM151B SHB HLF EMP1 CSF2 ETV4 PHLDA1 PUM3 APBB2 NXPH3 STAB2 DNAJC5B RASSF4 TPRG1 VASH1 JCAD FLNC GOLGA8Q RRAD FLT1 CRH SGMS2 SLC45A3 SEMA3D MCOLN2 PDILT SPINT1 LTA NFASC RAB11FIP1 MTHFD2 CTTN KIF1A LAMC2 RAB6B JUNB PON3 EGR2 BEND6 HDGFL3 LACTB NFKB2 ZYG11A SCLY PTGS2 HCN4 HPDL CD9 SLC30A3 GOLGA8O TNFRSF4 HECW2 FERMT1 TBC1D30 SYDE1 CCL4 GRIK4 IL18R1 PTGR1 IL9 SACK1E VWA2 WDR17 AHI1 SLC28A3 ZNF704 GOLGA8R PCDHGB4 CHST1 RBPJL CBARP SOCS3 NFKBIZ TNFSF11 COL1A2 DSC3 ENOX1 GCGR CCDC40 AKAP12 ICAM1 CDC42EP5 KSR2 MAP7D2 TAF1A HOXB6 SLC26A4 APLN SLC37A3 MRTO4 PAM16 HES7 MYEOV MAK16 PLCH1 LAIR2 STRIP2 FOXP3 SH2D2A DGKI DNAJC12 ART3 PDGFA TNFRSF21 PNMA8A NR6A1 GALNT18 EMX1 ZDHHC1 TEAD4 OXER1 GPR87 PXDC1 BEGAIN EPHA10 IRGQ EPCAM CHRNA3 GMPR IGF2BP3 CISH DSG2 CARD9 TNFSF14 JAG2 NOTUM DDIT4 LRRC32 SEC61A2 MYL9 CRISPLD1 TEX29 TMEM198 PTGER3 PRODH HSPA4L PUS7 CHDH IL33R ADGRB3 LRRC75B PPP1R14A SHC4 EVI5 ITPR1 TNFSF9 KLRG2 UNC5B SIAH3 SGCA CGREF1 C1S SSTR1 MYCN NIPAL4 INA DOK4 RBFOX2 CTTNBP2NL ABI3BP CA12 MYLIP SLC35F2 GDF10 SNAP25 HK2 STK3 LRRC34 RNF208 HS3ST1 SCN2A CENPVL3 PIGR DNAJC6 GPT2 ACSL1 SOX4 THAP10 ANKRD33B ITPKA OSBPL10 CEACAM1 CABLES1 SDC4 OLAH SLC12A8 COL8A1 GPSM1 CHN1 CYS1 TSPAN4 GARIN1A CBS STC1 PRPF40B KIF7 ADAMTSL3 MYH8 VWCE HOMER1 BIRC3 PXYLP1 FAM9B C2orf72 IL1RN MTHFD1L CEP170B ALPK3 SLC35D3 SMOX CIMIP2B CAMKV ARSB MT2A BHLHE22 COL9A2 STARD13 JADE3 ABCG1 MATN4 TOM1L1 MERTK METRNL TULP2 COL6A1 EDNRA MNS1 NAB2 ELL2 NRSN2 CXCL13 NFKBIA VSIG10L PPP1R3G BICDL2 ZNF774 IL13 EXOSC4 GNA15 INSM1 SHROOM1 TFPI2 INSRR ZBTB12 DHODH GCSH PTPN14 BHLHE40 LRP12 TIAM2 ATP1A4 C6orf58 MMD TTC7B XRCC2 EBF4 FSD1 MYO1E ENC1 SIX4 FAM78B IL23R NCAM1 SOX18 ABTB2 ACKR2 SP5 ADGRB2 OLFM1 MYH6 TNF ATP8B4 AQP11 COL7A1 WSCD1 CD80 GPR161 CDK6 AOC3 CD70 ODC1 TMEM176A CCL4L2 HSPD1 MDH1B CDC25A CYP2S1 TMTC1 ACSM2A PANX2 TMPRSS2 NEBL IFITM10 RASD1 WARS1 MRPS26 CYP7B1 RAB32 PTPN20 CTHRC1 CCL13 SEPTIN3 IL21 DHX33 SH2D7 RUSC2 IL3 DNAAF3 C2CD4A ACSM1 RAB42 NDUFV2 GJB6 CYFIP1 PVR MAPK8 AHR POU3F1 RDH10 RABGGTB NOCT KITLG CYP19A1 JPH1 EBI3 DMD MESP1 MAFG SELENOI DUSP2 PPARG DOC2B VASH2 ANKS1B PMAIP1 RASL10B TUBA3C CHRNA5 GALR2 BTG3 CYP2C18 SH3PXD2B RAC3 NEB SLC46A1 SOCS2 ZNF311 ARG2 CSF2RB TSR1 CCL17 RNF19B NDFIP2 KLF1 POLR1G GPR84 TRIP10 AKAP5 CDH3 ASAH2B FGD6 ZNF697 GRHL3 CYB5R2 CST6 GNG4 SMIM10 TEX15 PDE4A ARK2C IL31RA CTXN1 ITGA9 PAICS RHOB IGLL1 KCNE3 PALD1 PI15 TMEM176B SPATC1 SFXN2 ASAH2 NR4A1 CXCL9 ASPHD1 C19orf81 STIP1 SIGLEC12 CDC20B ENPP1 MYO19 TMEM37 RPL22L1 KCNMA1 ABLIM3 PDGFRA CLNK AQP9 SPSB4 DNAH14 IGSF3 SLC29A1 COL3A1 PPP1R14B CCN3 RAB3B TMPRSS6

Column: mmc2.xlsx-DGE-Unnamed_3
Genes (611): TAFA1 CA5B ARHGEF4 YPEL4 IL7R CCR3 SORL1 PRKN RALGPS2 TMT1A NDRG1 SCML4 MYOM2 RDH16 KRT2 GIMAP2 ZP1 AMIGO1 FGD3 LRRN3 LRATD2 EEPD1 TCL1A KCNA2 ST6GALNAC1 CD101 CFAP97D2 TMEM213 LY86 OLIG3 CHODL TRPM6 VSIG1 CD79A SCNN1A ANXA2R MXD4 NOSIP BFSP1 SAT1 ABCA7 TMEM229B CCL5 SULT1B1 GPR146 FAM186B GOLGA7B LTK SIGLEC9 ZBP1 C13orf46 KLF3 ZFP36 PDLIM1 SOAT2 TMEM119 MAMDC2 AUTS2 ARHGEF11 VPREB3 C11orf21 TMEM63A EXPH5 C8G CREBRF LGR6 RORA MPP7 DBP CHST7 RASGRP2 SLFN5 MAD1L1 LMNTD2 RENBP PLXDC1 TNFSF13B KLRB1 LRRK2 SHISAL2A LDLRAP1 HBP1 CD52 TLR6 BBC3 PZP PNRC1 TNXB KIF26A SLC6A3 PPP2R5C LYL1 MACC1 CPNE7 BIN2 HTR2B CCDC30 CEBPD CYB561 GPR61 GRID1 MLC1 DNAJB13 CALHM2 HEATR4 C16orf96 SUSD4 LMO2 SPOCK2 TMEM45B KCNK7 CD300A BLK ST6GALNAC2 SPNS3 MYO1F EEIG1 SYNE2 UNC45B PITPNC1 B3GALT2 ESR1 C2orf15 TSPAN32 MXI1 GLIPR2 ZNF683 GDPD5 CYRIA ABTB1 EDN3 EVPL OLFM2 ITGA6 PXN MORN3 ARL4C DPYD CLIC3 C16orf86 GZMK SNED1 PLCD1 LGALS9C PLEKHB1 PTGDS FGL2 YPEL5 EVI2B CD44 SLC6A16 SEZ6L AHNAK ARHGAP45 FCGRT FRMPD3 PLAAT4 S1PR5 LZTFL1 RFPL2 ADD3 HEATR9 DCHS1 GAL3ST4 PLXNA4 PNPLA7 TF LILRB3 HRH4 KCNB1 ZNF541 SSTR3 ZNF652 ZNF69 CADPS ITGA11 CMKLR1 ROPN1L GPR142 ITM2B NR1D2 FGFR2 ROR2 C16orf54 PRRG2 OR4D1 PTGDR2 AQP7 FUT6 LTB SMIM43 APOBR ESPN VSIG2 CALHM3 MMP24 FCRL6 ATM PPP2R2B CLC GIMAP8 SIGIRR KLRC4-KLRK1 ADCY4 ZNF572 OPRD1 ARRDC3 IPCEF1 SDK2 BCL9L GSTK1 CX3CR1 TOGARAM2 ZNF831 TNFRSF17 SELPLG ARRDC5 KANK3 AMY2B PHLDB2 DNAI2 MFGE8 TENM1 BTG1 C1orf21 OXT OGN CCR10 CD27 TCP11L2 TNNT3 PTPN12 FCRLA NMU SCNN1B TTC22 DPEP2 METTL27 PTPRO NHSL2 TRANK1 CTDSP2 CAPN12 BFSP2 BRDT SUN2 RTN4R IFIT3 H2AC6 RAP1GAP2 CHI3L2 BIN1 YPEL2 RIGI GLCCI1 HACD4 HRK STK38 ALOX12 PCED1B VMAC CCDC146 TBC1D2 CD8B PBXIP1 SMAD3 FAM178B IQCN SFRP5 NUAK2 RASGEF1A PLXND1 S1PR4 RTL5 WNT7A DNALI1 CD28 HEMGN CCR5 C3AR1 ANGPT4 TSHR NR3C2 CEBPE UPP2 CREG2 IL6R SYN1 TLR3 SYTL1 GRAPL VPREB1 ATP2C2 NCR3 GPA33 TSPAN18 YPEL1 ITGAM ANXA1 CD84 PNMA3 SLC44A5 MCUB DYRK2 CCR2 ADAMTS8 ALS2CL TAFA2 STMN3 PMFBP1 FOXE1 LEF1 SPON1 CDC25B FYB1 ITGA2 NATD1 LMTK3 AK5 GZMH SCIMP SDR42E2 CDKN2C MAP3K1 NSG1 PCMTD2 GFPT2 AQP3 CPAMD8 SLC11A1 RCBTB2 ISG20 PLEK SAMHD1 CATSPERB OCM NEURL1B VCL ALOX5AP GLIPR1L2 VIPR1 TTC9 FGR CDHR2 PROK2 PACSIN1 KLHDC7B AMN CHD5 PLEKHG3 NBPF15 HLA-E LINGO3 IL16 GPSM3 TMPRSS11E YBX2 PLGLB1 CLMB IFIT2 PYHIN1 PPIAL4C DLEC1 LYZ TIPARP C12orf42 GP5 TKTL1 DDX60L HAVCR1 HKDC1 DYNLT4 PCDH8 ANKRD55 SYNE1 RASA3 HPN CALHM1 GZMM C5AR2 GIMAP1 MYO16 S100P HPCAL4 MPEG1 CRIP1 CBY2 EVI2A PRR33 RTN4RL1 ADRB2 UBL3 DCHS2 PRR29 RIMBP3B FCMR PLCH2 SLAMF6 TRIB2 CACNA1H NLRP1 WDR81 NELL2 KRT73 GIPC3 LBH TTC16 EVL EHF APBA2 PRSS3 IL17RA POU4F1 PIK3IP1 TP53INP1 RNASE6 DRC2 FMO5 TCEA3 GLIPR1 SCARF2 GATA6 MARCHF10 CEACAM21 VSIR ZMYND10 CLGN BTBD18 FUT7 NT5E C1orf54 LY9 TMEM225B PLAC9 WNT9A MEGF6 RAB31 SLC12A6 MX2 RHOU CAPN8 ESM1 KEL PTGDR PYROXD2 CD248 PLD4 ABO S100A4 SERINC5 PDLIM2 TLR10 S1PR1 BSN FRAT1 TMX4 PDP1 CLEC12A SHISA5 FBXL16 SELL KRT1 DAB1 FCRL5 NUGGC TMEM204 TLR1 SLC9A9 HHAT FBXO17 PDGFD LRRC2 FAM8A1 PLEKHH3 SMTNL2 CYP2B6 YPEL3 H4C12 EFHC2 KIF19 AIRE GPR155 SBK1 CELA1 FCGR2B SPAG8 PNMA5 KLHL24 PRR5 LHFPL3 IRS2 CTSF CR1 FAM53B CDKN1B TXLNB BAIAP3 CFH CFP SOWAHD ASAP3 NCF2 TMIE RGL4 KDF1 RIMBP3 ABLIM1 TCL1B GBP5 C1orf115 ELFN2 PROCR PLCL2 EPHA1 PI16 BID ITGB1 PRKACB EPB41 FA2H ACKR3 CABP4 DSC1 TSC22D3 SFN RNF222 CXCR1 HSD17B11 PCDHGA6 GPR15 PLXNA2 H3C1 TMEM169 CXCR3 SCUBE1 TCF7 ATG9B RAB37 RGS18 EFHD1 KLRG1 SLCO4C1 OSBPL5 CDHR3 SLC44A3 SIGLEC6 CTSO CSGALNACT1 TBXA2R TYROBP DTX4 SKOR1 BCL6 PPP1R1C GAPT TMC4 LPAR6 SCGB3A1 ZNF763 UGT3A2 KLF2 ECRG4 OVCH1 SLC12A7 LAIR1 XPNPEP2 DYSF CLEC2B NOG FCGBP CDC42BPG CDH23 MXRA8 GRAP CIMAP3 KCNQ1 TXNIP CARD6 REM2 WDR86 DDX43 SLC46A3 NHLRC4 FXYD7 EPHA4 ZCCHC14 CCDC42 ADA2 CCR9 DYRK1B CHRNB3 SAMD3 RLN1 ACE SERPINF1 GIMAP4 C1orf162 RIPOR2 CACNA1I GIMAP6 TJP3 NIBAN3 GIMAP7 ACVR2A DTX1 RIMBP3C CALCOCO1 CCDC80 HPSE2 INMT TC2N
